Paper: PMC13542448
Gene lists read by software from the paper's tables and supplementary files (Rummagene). Names were converted to human gene symbols, whatever the organism studied; row order is not kept.

Column: v1.xml-Table_2-Marker_gene
Genes (20): CD19 ITGAM CD68 CD177 CSF1R CD14 GZMM MS4A1 KLRK1 CD79B PRF1 CR2 PAX5 GNLY CSF3R IL2RA MPO NKG7 CTSW CD79A
